Paper: PMC12794283
Source: Rummagene, which extracts columns of genes from supplementary tables. Genes are given as human symbols even where the study used another organism, and not in the table's order.

Column: ACEL-25-e70377-s001.docx-4-Entry_name
Genes (5): PTBP1, KRT6B, IGF2BP3, SFPQ, HNRNPK
